Paper: PMC9116401
Gene lists read by software from the paper's tables and supplementary files (Rummagene). Names were converted to human gene symbols, whatever the organism studied; row order is not kept.

Column: KCBT_23_2072635.nxml--Gene
Caption: Neos/Mb, and a strongly positive loss-of-heterozygosity (LOH) status of the human leukocyte antigen (HLA) (**Table 1**)  Somatic mutations of the patient (to be continued)AKIRIN1AMELYANKRD36CARFGEF3ARID1BBMP2KBUD31CBLCD300ACFAP74COL4A3CXorf38DAB2ELFN2ERBB3F8FAM127BFASNFBN3FCGBPFGD6FREM1FRMD1GABRR1GRK4HOXC11IFIT1INPP4BJAK3KCNA3KCNJ15KIF21AKNTC1KRT2LAMA1MUC6MYCBP2MYO1GNEMP1NEO1NPAP1OBSCNOR4B1PBX1PCYT1BPEX5LPIGQPLEKHA5PMF1-BGLAPPRPF31PTPRORNF144BRRAS2RRNAD1RSBN1SATB1SH2B3SLC4A3SNAPC2SPNS3SRGAP1TIMM10BTNKS1BP1TP53TPST2UBA2ZFPL1ZFRZNF695MSI-LTMB-MTNB-LHLA LOH
Genes (69): CXorf38, FREM1, NEMP1, NEO1, PCYT1B, PRPF31, AMELY, TPST2, ARID1B, KCNJ15, KNTC1, RRAS2, GRK4, FGD6, RTL8A, PBX1, IFIT1, KRT2, ANKRD36C, PMF1-BGLAP, MYO1G, MYCBP2, SLC4A3, DAB2, ARFGEF3, GABRR1, SRGAP1, PTPRO, PIGQ, HOXC11, BUD31, SNAPC2, SH2B3, PEX5L, PLEKHA5, TP53, OBSCN, F8, TIMM10B, COL4A3, FCGBP, RNF144B, CBL, FBN3, CD300A, CFAP74, KCNA3, NPAP1, RSBN1, JAK3, FASN, AKIRIN1, ZFPL1, KIF21A, OR4B1, MUC6, SATB1, SPNS3, INPP4B, CNOT12, UBA2, ERBB3, BMP2K, ZNF695, ELFN2, FRMD1, LAMA1, METTL25B, ZFR
